Source: Rummagene, which extracts columns of genes from supplementary tables. Genes are given as human symbols even where the study used another organism, and not in the table's order.

Genes (10): ADAM17 CYP19A1 DIABLO ESR1 FAS HSD17B1 LHCGR PGAM1 PGR STAR
Column: mmc1.doc-0-Protein; main.nxml--Protein_Target
Caption: TBS Tween 0,1%, and incubated overnight, at 4 °C, with a primary antibody (see **Table 1**)  Antibodies. Same conditions were used for standard and ARWB methodLHCGRSTARCYP19A1HSD17B1Caspase 3DIABLOPGAM1ESR1Connexin 43FASTACEPGRβ-Actin

Paper: PMC6423990
